Paper: PMC10122338
Gene lists read by software from the paper's tables and supplementary files (Rummagene). Names were converted to human gene symbols, whatever the organism studied; row order is not kept.

Column: 12859_2023_Article_5285.nxml--Alzheimer_disease
Caption: data of online biological databases such as OMIM and DisGeNET, as shown in Table **4**  Top 20 MHAGP predicted genes associated with three diseasesCOTL1CDKN1AGSPT1EIF2B4PCBP1PTGES2COL18A1SERINC5SRSF2CCL5TUBB6PLAC8PMPCBMBNL1PSMA4PTGS2PTMAARCCNL1GPX3
Genes (20): ATM SPARC ANXA4 TGFB1 HLA-B RPL10 ACTA2 ACTB RPL11 CDKN2A MEST ITGB2 ALDH2 PTEN TMBIM1 RPLP0 MYC TP53 PDCD4 PYCARD

Column: 12859_2023_Article_5285.nxml--lung_cancer_gene
Genes (20): ENTREP1 CEP43 CDH13 PARP1 CXCL5 CCL11 TNF CCL2 COL3A1 CXCL1 BTN2A2 TTC19 IL1B LRP11 IL6 RAB7A ESR1 ARRDC4 CCL7 ZEB1

Column: 12859_2023_Article_5285.nxml--Myocardial_disease
Genes (20): PTGES2 CDKN1A EIF2B4 TUBB6 CCNL1 COL18A1 PLAC8 PCBP1 SRSF2 PMPCB PTGS2 SERINC5 MBNL1 AR COTL1 GPX3 PSMA4 PTMA CCL5 GSPT1
